Paper: PMC5517520 (part 22 of 64)
Source: Rummagene, which extracts columns of genes from supplementary tables. Genes are given as human symbols even where the study used another organism, and not in the table's order.

Column: 41598_2017_5960_MOESM5_ESM.xlsx-Supplementary_Table_5-Unnamed_149
Caption: (PKSP) search to identify novel putative substrates of these kinases. The resulting search produced 1234**5**  Supplementary Table 5
Genes (1601): FAM229A, SLC39A4, CCDC88B, CACNA1H, CAMSAP3, KIAA1217, KLHDC4, ABLIM1, HMCN1, LRP8, GPSM3, SRRM4, LURAP1L, UBN2, ARRDC3, ANO8, SLC7A10, IGSF9, IRF7, CPEB3, SLC11A1, SDK1, KCNB2, PHF14, C2orf78, CCDC97, ZNF583, PITPNC1, ETV1, SORBS1, SPATA31C2, CASKIN2, SDF4, PTPN23, ZNF469, E4F1, FPR3, TBC1D1, CEP164, EVI5, DNAAF1, DUS3L, AMPH, UBL7, FARP1, ADGRF3, SHTN1, LTBP2, PITPNM2, PRDM13, SOX15, PPP1R12B, PRRC2A, SYNPO, RNF157, BSN, CXXC1, HPS1, ADARB2, SOX4, HS3ST4, LTBP4, FZR1, SOX6, TOGARAM1, POU6F1, C19orf38, MYBL1, LDB3, TMEM259, PPP1R3F, ARHGDIA, ANKRD31, NABP2, KDM6B, MUC12, FOXD4L3, TANC2, ISLR, FBXO44, PWWP3B, FBXW4, LCAT, E2F1, ZNF467, NYAP1, PPFIBP2, ARNT2, VGLL2, NR1D1, SP7, IL4I1, CBLL1, NYAP2, SAMD1, PHF8, GPR143, CDC42BPA, SYVN1, NTSR1, HHEX, FAM193B, ARFGEF1, CHIC1, ADAMTS14, CYP21A2, SLC8A2, C20orf204, ZFHX3, CPSF6, AFDN, BAZ2B, AVPR2, DAB2IP, MYBBP1A, KLF10, MED12, ZNF358, CCDC141, AXIN1, DMAC1, EIF4G1, USP8, COPG2, DOCK8, CHAMP1, SREBF1, KDM4D, PER3, OLFML2B, ZFYVE26, JPH1, ARHGAP33, PDPN, IL17C, MUC3B, RING1, PODXL, BARD1, DONSON, EMSY, RPA1, AFF1, CFAP54, DLAT, TOP2A, PIANP, RERE, DENND2A, KCNE4, PRRG2, UNC13B, NEUROG2, PCDH20, ZNF579, GAP43, IL37, PTCH1, PFKFB3, BCL11B, PDXP, FAM170B, ZNF335, ALS2, ESS2, PICALM, STK36, AR, ARHGEF4, KIF1B, ELK4, SYT8, RASIP1, KANSL2, ACD, WNT10A, NCKIPSD, SFMBT2, TNFRSF21, PPP1R3D, MIDN, YEATS2, PPFIA2, HMCN2, CRIP3, NKX6-1, FOXK2, SPATA31F1, INMT, MBD1, C3orf70, SETD1B, PRR33, FGF11, CHD3, NPIPB9, RFLNB, GAS2, PHYKPL, NPIPB7, CEBPD, GARRE1, GPATCH8, DACH1, PRR23C, PKNOX2, B3GALT4, TRABD2B, SEC16B, HDAC7, CREBBP, SMARCA4, FOXD4L6, TLE6, KMT2D, NCAN, ANKS6, TRIM28, BCL6, NFIB, KANK2, ZNF385A, C3orf18, DUSP7, ABCA1, ZNF653, MOSPD3, POLR2F, BORA, HOXB3, DEAF1, TRIM16, KIF21A, DRC11L, SHC4, HEATR3, UBQLN4, CDC27, ZNF524, ARHGAP20, PPP1R13B, EPS8, SEC14L1, SH3KBP1, MYO16, GATA2, NPAS4, ZBTB22, TMEM201, ACR, BICC1, MAP3K10, HUWE1, ZFHX4, COL26A1, GLIS1, PXN, SNAI1, TXNRD3, EPHB3, GPR162, NPIPB15, RAB36, SOX18, NOL4L, INPP5J, ZC3H13, XYLB, SNX30, MLLT6, KIFC2, TSHZ1, TMEM52, BAIAP2L2, AHCTF1, VSTM2B, DENND1A, MAGEB2, CRACD, DOT1L, PRRG3, LRRC14, MSTO1, HERPUD2, TOMM40, AKAP1, NEO1, TOX4, ARHGAP10, FPGT-TNNI3K, SETX, NECTIN2, SLCO4A1, DSCAM, IRS2, ABCA7, ARAP3, AGFG2, FAM110D, PCLO, HACD1, MUC13, CMYA5, PELP1, ZZEF1, ZDHHC9, DCAF15, RGMB, ATXN7, NUP214, BRPF3, PFAS, PPP1R15A, LRRC75B, RANBP3, BACH2, GPX4, CIPC, SPAG6, TCF7L1, PWWP2A, ABCA2, C4orf50, MAGEC1, SPATA31E1, INO80, JMJD1C, GMIP, RREB1, TEF, SNCAIP, PACSIN3, ZDHHC14, AKT1S1, LOC102724428, PRR35, ZNF629, SASH1, MUC4, PHACTR2, NAV1, CPEB4, ATXN2L, GGA3, NOSTRIN, SCAF1, DUSP8, ZMYM3, DHX29, EGR4, SH3BP1, DMAP1, EDEM1, MTSS1, F12, BBS1, FOXD2, EYS, MAP3K1, WNK4, CYP27B1, TBC1D4, ARHGAP17, KDM3B, CRTC1, RARB, PRUNE2, SF1, CD19, ANKHD1-EIF4EBP3, KAT14, CD320, ADGRG7, NHSL3, PLEKHA6, SH3TC1, RAMP2, KIAA1549, AMBRA1, RHCG, RNF10, PDE12, MUC5AC, ABCD4, PDZRN3, PLEKHN1, PRSS55, NPIPB6, C7orf57, BRD10, FBXL17, SOX12, CNKSR3, HMX3, NUP133, SLIT3, AOPEP, SHISA5, KCNC4, KSR2, DENND2B, ATP6V0E2, EGR1, AKIRIN1, KLF13, RCSD1, CYBA, TRNP1, BNIP5, BATF, LRRC7, TPRX1, DPEP3, INHBB, USP19, BCL9L, PRR14, SPATA31G1, SIPA1L3, EVL, STXBP5L, SLC12A5, SEMA6D, MBD5, FCHSD1, KSR1, SP9, ELAPOR1, PRDM6, DLGAP4, STON1, SHF, UBR5, CD300LF, GJA3, ACAN, MEX3C, MAP3K6, GARIN3, RSRC2, MLXIPL, CLCN2, NCOA6, MAMSTR, ZMYM1, SH3RF1, RSPH4A, STON1-GTF2A1L, TNIK, SOX1, CABLES1, APBB1IP, CBARP, PPFIA1, NPHS1, RBM15B, TMEM121B, PCSK4, CLEC16A, OPA1, BRCA1, HSPG2, EFS, ADAMTS19, FOXA2, PHF21A, SOX8, NOBOX, AMOT, PRKD1, ZC3H18, NCF1, FCRLA, WASL, ELL, DTX1, HEPACAM, NKX1-1, IL5RA, TANC1, IL1R2, GAB4, DLK1, GAS2L1, TRIM33, TCP11L2, ADGRB2, GMEB2, ZNF652, FBXL6, MICALL2, EN1, RAPH1, PRPH, ZBTB4, CLMN, ISCA2, C10orf71, MAP1A, MERTK, CIROZ, GAREM1, RSBN1L, PTPRA, ARHGAP26, SZT2, ASH1L, FSAF1, SLC35E3, AMMECR1, SPATA31A1, C11orf24, SYNPO2L, F13B, SACS, FRAT1, TSC2, MEIS3, MAP3K11, LRIT3, RAB11FIP5, CHD7, TPCN2, CNGB1, SMARCC1, LARP7, CCDC170, CPAMD8, PPP2R3B, KIAA1614, SSTR1, FBXO41, ZFR, KMT2B, NEURL1, PCDHB5, MAP3K13, BCKDHA, TCF23, LHX8, XPO6, NCOA1, KLF16, CYB561A3, RGS11, MLNR, NFATC3, ANKRD17, NFKB1, ENTREP2, VWCE, RNPS1, FOXI3, GLI2, SIX2, COL27A1, TAF6, SPATA31A6, NR4A3, PARP15, PATJ, RFLNA, CABYR, RIPOR1, ZDHHC5, PNMA5, CCT8L2, TAMALIN, NKX2-5, SLC5A6, AGGF1, ZIC5, MBOAT7, PCBP4, TEX2, AEBP1, SYCP1, FN1, PRR30, CD22, EPN1, TNRC18, MIXL1, LY6G5C, SPATA7, PXK, PREX1, FAM53A, TRIB2, TBC1D25, NKAPL, EGR2, ATP11A, FOXP2, TSPAN10, ESAM, MYPOP, CIC, MBNL3, ADAMTS17, NUMB, SEC24B, SCRIB, NUP62, FBXO10, SSC5D, FMN1, CCDC9, ZFHX2, PRCC, HIVEP3, CABP1, RLIM, SUGP1, CENPA, GARNL3, SLC27A3, SYN1, FARP2, TSC22D4, PCDHGC3, CABIN1, EMILIN1, NCOA7, NXF1, FOXB1, SERPINA10, LSM14B, RPRD2, ANKHD1, PYM1, NOTCH4, PDSS1, USP43, TP53BP1, PHLPP1, SFPQ, ANKRD34A, VWC2, WFIKKN2, NKX1-2, LYST, POLN, NBEA, CX3CL1, TMEM8B, ITGB2, MED22, ZKSCAN2, SIX4, MCOLN1, PRRG4, BRAP, ACP7, KIR2DL5B, MIIP, INSM1, CHD6, IRX4, NCOR1, LYVE1, RALGAPB, PPP1R37, NEURL1B, NUP58, NKX2-4, MNT, MED13L, ATP13A2, CDH22, CSPG5, ANK2, HECTD4, KCND3, GYS1, BZW2, NSMF, NF1, RRP1B, AFTPH, ZMYND15, ATG4D, CPNE5, ZNF385C, LRP10, SLC2A4RG, PLCE1, SGTA, HIF3A, GPR62, ZNF438, RTN4, ZFP36L2, ANKRD13D, UNK, ZNF503, SLC4A1AP, RGMA, PRTG, NAV2, SUSD5, SNAP91, LPIN3, OXR1, TNS1, BIN2, TP53, RPS6KA4, ZNF687, RHOBTB2, GPATCH2L, LOXL3, NYX, LMTK1, FOXRED2, C1orf35, KIFBP, LRRC36, ZFP36, FOSL1, DLGAP3, HEXD, LRFN4, NAV3, BLTP1, MAPK7, CDCA8, LACTB, CCSER1, CENPF, RPRD1A, ESPNL, SMTN, PRRC2C, THPO, GAS2L3, TSSC4, MBNL2, SIK1, CCDC102A, TYRO3, P3H3, TEX264, CDCP1, PRDM16, TMEM74, TCEANC2, CREG2, TMEM209, TNK2, MBD6, RIF1, ARMH3, MYO18B, PRR19, FAM8A1, COL18A1, INTS11, SEC31A, TMPRSS13, MCTP1, DBP, FGF5, COQ10A, NHSL2, AJM1, VCAN, USP35, CAPRIN2, PRMT9, PPFIA3, KCNH1, SDHAF2, CORO7-PAM16, OLFML2A, EHBP1L1, CSF2, MSS51, RNF213, ARHGAP45, SYN2, MEGF9, SSRP1, ECSCR, GALNT10, CDC42EP1, HTT, FAM227B, LRCH3, RBBP8NL, SNAPIN, WWP2, OTOP1, DLL3, RFX4, CCDC74B, PIM2, SMTNL2, SRBD1, TPRN, DCLK1, GPR50, SLC4A5, TADA2B, PROP1, USP21, PACS1, ARHGAP5, ZBTB7B, CLCA4, ZKSCAN7, TOX3, NOVA1, PEAK1, TLE1, HAP1, ZNF592, SPN, NCOA5, CASTOR1, CA12, SHANK3, LMO7, CYP46A1, DUS1L, DGKE, ATP11C, ZFPM1, SLC6A12, SOX3, SPATA31D3, ZNF395, TICAM1, MAPK8IP3, NFATC2IP, ARHGAP44, TOX, DOK2, FAM53B, MGMT, DMWD, TMEM239, UBE4B, CD248, MAP2, MUC6, YLPM1, PPP1R12A, SLC6A8, POM121, SELPLG, PDLIM2, ATXN7L2, NT5C1B, TUBGCP6, TBC1D9B, KLHL1, TEAD2, FAM13C, TRAK1, PKN3, PLXND1, CORO7, DYNC1LI1, QRICH1, TSC1, ZXDC, PPARGC1B, FAM222B, LRRFIP2, IRAK1, MUC7, DNAH9, ASAP1, MAPT, FAM149B1, SYMPK, HMX2, CDT1, UTF1, BEND4, TUB, FOXE3, PKN1, MEOX1, KLF12, GFI1, IL17RA, ZNF831, CDK14, ZNF512B, SOWAHC, MFSD6, VARS2, RSPH6A, TICRR, LMNTD2, HCN2, SRRM1, ARHGAP31, SI, IRAG1, ADAM11, PLPP6, JPH4, CIART, ARID3A, SETD2, CARMIL1, NPTX1, MUC1, NEUROG3, CPNE6, MAGEE1, DYRK1B, TIMELESS, FOXB2, ERI3, L3MBTL3, PHF21B, RARS2, MYLK, KIF13B, CRTC3, SF3B4, ELF2, DCHS2, FOLR2, POM121L2, CD5, PTPN6, DGKZ, ADRM1, HOXA3, UBAP2L, LILRB1, REST, CBLL2, DAB1, CHAC1, ANKS1B, FAM181A, REXO1, PGGHG, NTSR2, FAM86B1, GGN, ATXN2, GLIS2, EIF4ENIF1, KRT15, DOCK1, KCNC2, TRAPPC12, DISP2, ZC3H4, NFRKB, TBX15, DIDO1, PROSER1, SRCIN1, AGAP3, ARHGAP35, PPARGC1A, SLC16A11, CUX2, YJU2, NBEAL2, PPP2R5B, XIRP2, CDK2AP2, SIX3, MPRIP, GLCCI1, CHIT1, WIZ, DMTF1, BCL2L12, CDK12, MAP7D1, MRPL21, TWIST2, TNFRSF25, ADM2, MEIKIN, DGKK, ATP11B, AGTPBP1, GRM1, MAP3K2, RWDD2B, AMER3, KCNH2, ARHGEF15, RBP1, CRH, CALCOCO1, RTN2, FDCSP, MRGBP, EMILIN3, POU2F1, FHOD1, RGL3, TEDC1, CENPB, MCRIP1, TLK1, JMY, SULT4A1, ABLIM2, RNF149, ADRA1B, ARFGEF3, TGFBR3L, ABCC6, DST, MAP3K21, SRF, HNF1B, HEATR4, SPATA31C1, UBE2O, IL16, SYNRG, PROSER2, TJP1, DAXX, BCLAF1, BPTF, RNF215, SRRM3, TOX2, UBR2, ZNF142, CDCA4, KIAA0232, EP400, GRAMD2B, CDX2, CDK7, TIGD5, SLCO5A1, SCN10A, RAI1, ATG2B, CLEC11A, HOXA4, GCC2, OGFR, C21orf58, SYNJ1, MAST2, PAF1, MXRA5, MAP1S, KRABD3, PHOSPHO1, MUC19, CD68, RSL1D1, FAAP20, MGA, PRSS41, MACF1, FYCO1, SPATA31A5, KCNQ1, PAN3, NT5C1B-RDH14, NBEAL1, FOXE1, MAST3, TNXB, KIF26B, CCN4, SRPK3, CHAF1A, MICAL3, RARG, LILRB5, FGD6, MTM1, FOXF2, SAXO6, NHS, CCDC159, WDR72, PER1, ROBO3, SASH3, USPL1, SBK3, GALNT17, MYOG, MICAL2, MRPL37, TNKS, NUP153, SHKBP1, RGL2, ATOH8, ZSWIM5, NFKBIZ, UBXN2B, INCENP, ARHGEF17, LTBR, AP3B2, ASAH2, GIGYF1, MLXIP, KIAA0825, SORCS3, FAM193A, STK32C, PHLDB2, MARK2, ZNF541, SEM1, PPP2R3A, NFIC, ICE1, SEZ6L2, TACC3, CEBPA, TENT4A, PLXNB1, MAST4, ATG9B, ARHGAP27, DCLK2, ITPRID2, GNAI2, BCL9, SSX2IP, DUSP10, TCERG1, IGSF9B, MAGEB1, ZNF703, MUC5B, TMEM131, WASF2, MYB, STK11IP, SZRD1, PHF2, MYO9B, MYO15B, TRIOBP, SPEG, THBD, POM121C, STRN4, TNFRSF10C, SRRM2, CHD9, PLEKHG3, TMUB2, COL6A3, SPECC1L, MAP1B, SPATA31A3, TIMD4, MYF5, HOXA11, BRD2, NELFA, RASAL3, PRX, HTR5A, BCL11A, MLLT10, KMT2A, TSPYL2, MFN1, SNTB2, PPP1R16A, MTNR1B, CLPTM1, NINJ1, PSD4, OTX1, KRT8, RFX7, ZNF574, PDE3B, SGSH, RASA4B, MEN1, BAHCC1, PHLDB1, ZNF646, C4orf46, CHRNA2, SYTL2, DZIP1L, UBR4, TRIM24, MICAL1, FANCA, ZBTB32, PHRF1, PLEKHA5, TCF7, CHRNA10, PODXL2, KMT2E, STK10, RENBP, DOCK7, CCDC88C, FAAP100, PLA2G3, FOXO3, SP8, TEX22, MISP3, PLEKHG5, QRICH2, NFAT5, HOXC4, PIEZO2, ADM5, WEE1, HES4, MUC17, GARIN2, COL4A3, PPP1R18, COL12A1, SLC4A11, NR4A2, POU2AF2, AMHR2, MBD2, CDC42EP3, ATOSB, ADAM15, DUSP5, SMIM29, IL10RA, POLM, MADCAM1, ASCL4, ENTREP1, ARID4B, TNRC6B, CCDC71, ETV5, PBX2, MACO1, ARSF, HDX, ASXL1, KCNA3, RTL8C, CAMK2G, PROB1, EML3, CD55, RAPGEF3, SLC7A6, POU4F2, NPHP4, DBN1, SWSAP1, MGRN1, EXD3, ZP1, PSD, EZHIP, KAT2A, PALLD, CEP126, SIK3, ABHD14A, TREML2, RCOR3, TNS2, EIF4G3, SETBP1, SERTAD4, RRBP1, PDHX, MAP4, PKDCC, RIN1, NFKB2, ODAD4, HCN4, SPATA31D1, AHCYL2, SPTBN4, BCL3, NOTCH2, PACS2, LAMB1, BCL2L11, CHTF18, IER5, MAP4K4, BCORL1, IQSEC2, ERN1, ERICH6, SMAD3, KCTD3, TMED3, TET2, TMEM132A, AKAP12, SPEM1, GDF6, SCNN1D, DOCK6, TGFB1I1, KDM2B, CILP, SLC49A3, SHANK1, PCDHA13, VBP1, VILL, SMARCC2, ADAMTS7, NUAK1, RALGDS, CENPV, GOLGA3, FOXA3, TASOR2, TARBP2, BICD2, ADRA2C, MTCL1, IER5L, MUC2, PCDH8, GAK, R3HDM2, ASIC3, TAF4, ACRBP, PRG4, ADAMTS13, SPHK2, FCAMR, GP1BA, SATB2, INTS12, TRPS1, TRRAP, COP1, TRPC1, PCNT, TMEM247, EPAS1, TONSL, MTSS2, MUC16, SH2B1, HS3ST3B1, PPRC1, BCAR3, RASGEF1C, ELF3, CAMTA2, POGZ, CCSER2, FASTKD4, MAN2A2, SNX21, BEST1, EDC4, MYCN, CARD19, RALGPS2, TAF2, TRIO, MUC3A, WNK1, ANKLE1, FGF22, MATK, RIMS2, PCYT1B, RUNX2, SIGLEC12, PIK3R2, FNDC1, ERFE, TRAPPC8, DHRS12, PEX12, TAF3, GPHN, CDC25B, TMEM245, MAP3K7CL, PNPLA2, ZC3H3, TACC2, NCCRP1, WIPF3, KIAA1549L, BCL2, ATP2B2, SOCS1, NFIX, KCTD15, TEPSIN, MRPS31, EP300, PIKFYVE, NPDC1, ERBB2, SEMA6A, SLC6A17, SYN3, TNNI3K, RIMBP3B, DOK3, ZNF526, DOP1B, TULP4, SCAF4, C6orf136, VWA5B2, RNF39, DPYD, RIPK3, C20orf144, KANK4, SDC3, CBY3, C2CD4B, FMNL1, CTTNBP2NL, BICRA, ARHGAP39, LRRN4, LILRB4, DNAH7, TLE2, RUSC2, USP31, CACNA1I, PCGF2, LRRK1, SKI, ARHGAP25, NCOR2, GRIP2, KIAA1671, NCBP3, RTTN, PRDM1, KIAA0319, FBXW9, TSPOAP1, ASAP3, KANSL1L, RASGRF2, SLC12A4, FMN2, WWC3, USP1, PRR36, AKIRIN2, DRD4, C6orf132, FOSL2, EPM2A, DCAF5, TTC39A, KLHL17, SYDE1, FOXO1, REPS2, KIAA1755, ING1, PNPLA1, SPATA31D4, ATXN7L1, KCNH3, CRACDL, PTPRG, SCMH1, NACA, NRBP1, SUPT20H, BAIAP2L1, ADGRL1, SGO1, NCAPG, GPX3, YBX2, PITPNM1, HOXB2, ADGRG1, NAGPA, PCSK6, RIMBP3, SEC16A, STARD9, WWC1, AGAP2, CDK18, CELSR1, ZDHHC18, ATN1, MARCKSL1, GRID2IP, ZIC1, POLR2A, FLII, CLCN1, ZBTB45, REM2, MED14, COL8A2, COL15A1, NRG3, LAMP1, SPATA31A7, LIX1L, AFF2, TGM1, SETD5, C1RL, FBRS, RABL6, MAVS, FHDC1, ZNF7, SLAIN1, RIMBP3C, KCTD8, ASPSCR1, FRMPD3, PZP, CNOT12, AGRN, SNTG2, TNFRSF10B, ATP2B1, PRDM2, KLF11, TMPRSS9, FOXS1, ADGRG4, C2CD4A, METTL25B, ZEB1, MDC1, NSUN4, PARG, KIR2DL5A, SLC38A8, RASA4, MPDZ, RNF166, ASAP2, NR3C2, UBE2F, L3MBTL1, GUCY1A2, NPAS1, PRR12, BRD8, YY1AP1, RNF167, ZNF362, IRX2, PRKD2, AGBL5, VCAM1, ENAH, TRPM1, ASTN2, PPP1R9B, MEGF8, EFCAB8, ARHGAP4, NCAM1, PDE4DIP, MAFA, DNAAF3, STAC2, RALGAPA1, BRSK1, ANO1, SRCAP, KLF4, ZNF446, CHD8, MICALL1, GBF1, NPIPB8

Column: 41598_2017_5960_MOESM5_ESM.xlsx-Supplementary_Table_5-Unnamed_150
Caption: (PKSP) search to identify novel putative substrates of these kinases. The resulting search produced 1234**5**  Supplementary Table 5
Genes (1438): RAB44, COQ10A, HMX3, ATP1A3, AHI1, SMTN, ZNF541, GAS2L2, B3GALT4, PDLIM7, PCBP4, ADGRG7, MEX3C, ARHGAP25, TPRX1, HIVEP3, TOB1, CDH6, RASGRP3, AMMECR1L, ELAPOR1, XPO4, TAMALIN, C18orf21, SFPQ, ANKLE1, ZNF592, STON1-GTF2A1L, ICE1, OGA, PLXND1, SPATA31A5, MARCKSL1, NUP214, ZKSCAN2, NAA25, SETBP1, CPEB4, KLHL17, MAP1B, THBD, NEURL1, PCDHGC3, REPS2, MAN2A2, PRDM2, TRIB2, MALRD1, ZC3HC1, PRR35, NPIPB7, PPP1R13B, RIF1, RASSF10, PDE3B, USP36, NUTM2B, FBRS, PROSER3, NCOA5, PARP15, STK32C, GLIS1, POGZ, CSMD2, SRCIN1, CDK14, AHSG, WIZ, DSCAM, DENND1C, SPOCD1, PABIR2, NCF4, TPCN2, CDT1, LBR, SNTG2, NEDD4L, PCDHB5, MAP1S, PWWP3B, TESK1, GFRA3, TNRC18, TNFSF9, POM121, ABHD17A, CHAF1A, NUP62, FAM117A, CAPRIN2, POM121C, CDCA5, NIBAN2, SCRIB, BTBD18, MICAL1, NCOA6, TSHZ1, KMT2E, WNK1, TRAF7, KCTD8, RNF223, FBXL8, LY6G5C, ZXDA, KRTAP4-16, KCTD12, SUGP1, FBXO44, RNF167, ANKRD17, DCAF5, ZNF703, CACTIN, SLC6A13, MRPS22, ADD2, FGFBP2, CBLL2, UBE2O, NELFA, THADA, AKT1S1, GARRE1, FAAP100, KCNC4, NFATC4, IL4I1, SEPSECS, MEIS3, EP400, CCDC141, SDC3, YBX2, SETD5, SYNPO2L, KIF13B, PHF11, TSC22D4, NALF1, SF3B1, NCBP3, NR4A3, KLHDC4, LILRB1, CD68, NAV1, PRR30, TBC1D9B, KLF12, MED1, ANKS1B, ARL6IP4, BNIP5, HMX2, TEKTIP1, SPATA31F1, LEMD2, PROK2, SORBS1, BCL11B, CRYBG2, TRIM46, KLF13, NHERF2, RABGEF1, SHF, MAMSTR, AMHR2, PRMT2IP, PODXL2, COL12A1, PLEKHG5, ARHGEF35, RGMB, TNK2, NKX6-3, IL21R, KIF26B, URGCP, TSSC4, SH3BP1, LCT, CYP46A1, PRR36, BRD2, SYNJ1, SRRM3, LTK, NCOA3, NPIPB9, SEZ6L2, AKAP12, PAF1, NFIB, SP8, TASOR2, FOXB1, DCLK1, IPCEF1, CCDC74B, NUTM2E, HYAL4, ATP1A2, MYO18A, CDK2AP2, NFIX, SLC8A2, USP43, TLE2, NPIPB15, STRN4, COL18A1, FAM90A26, ZMYM3, GPR162, MBD1, KIAA1549L, NUP210, NPHS1, MPDZ, TNIP1, TMCO4, PRRC2C, CAMTA2, PITPNC1, SNX15, RADIL, PHLDB1, LRP2, ADAM11, KMT2C, OPA1, PTPN23, HEATR4, MUC5AC, NSUN4, TMEM74, DLG5, BMPR1B, AKAP13, BCLAF1, NOTCH4, MAPT, PTPN6, C2CD2L, PDE5A, DNAJC11, ELF3, MACF1, C12orf76, FARP1, CDAN1, BCL3, OBSCN, RUNX1T1, PPFIA2, ZNF575, BEST1, CACNA1I, CDHR5, SHISA5, CIPC, KLKB1, PLPP6, ZNF469, TNNI3K, SMARCC1, KLF16, GALNT10, NUBP2, SHROOM1, SPATA31A3, ZDHHC18, KMT2D, COL26A1, KIR2DL5B, ACAN, SNTB2, HPS6, WWC1, ASIC3, SLCO5A1, TSHZ3, RBBP8NL, TSEN54, KCNH4, ABLIM2, RHBDD3, GMEB2, CIC, TMUB2, INTS3, SMARCC2, BPTF, PRUNE2, DLAT, PPFIA4, LILRB4, ABHD3, HPX, TANC1, SEC24B, MUC5B, TRIP12, TTC39A, PHRF1, SZRD1, IL5RA, NT5C1B, MAFA, BICC1, RUSC2, USP32, IGFBPL1, ZXDB, ARHGAP31, ISCA2, MED23, DNAH17, LSM14B, BCORL1, ATP2B1, SATB1, SCAF4, RAB11FIP1, FZD6, CREB3L2, PDZRN3, SORCS3, SCN4A, SOX12, IRAK2, MFN1, CASKIN2, DCHS2, NR3C2, CHTF18, ANKHD1-EIF4EBP3, DENND3, ADAT3, FLVCR1, ANO8, PHF23, INMT, CCDC74A, ZNF775, AIMP2, CNOT10, ITPKB, EPS8, TYRO3, SRRT, FAM90A1, ATP1B3, PDPN, SLC6A17, ZNF467, TSC2, SP7, LTN1, BCOR, SCARF2, NEO1, XIRP2, CNTROB, KCNK10, EVL, ACD, ADAM15, DDX51, NHSL1, MRTFA, PRR33, SIGLEC10, PRR23C, TBC1D10B, LMTK3, PODXL, MEGF8, NEUROG2, KAT14, KIAA1549, MED12, FRAT1, PPARGC1A, ALOX12, KSR2, RASA4B, CTC1, RIMKLA, MLNR, CUX1, KCNC2, GRIN3A, NFATC3, MEGF9, ARHGEF15, RNF166, DZANK1, CRY2, MICAL3, ESAM, MAPK7, SPATC1L, ATP2B2, SSTR1, ENDOV, MYO15B, PNCK, DDX54, AGGF1, TMEM119, CDK12, GCC2, GTPBP1, SLC38A8, TBC1D25, SPATA31E1, ACTMAP, PIEZO1, CTR9, PDE12, ZFYVE26, GAS2L3, SPATA31C2, SEC16A, MPDU1, APLP1, KLF4, SHANK2, AARD, NEFH, TGFBRAP1, LDB3, CAMSAP3, GPSM3, PXN, UNC45A, ZNF524, RACK1, USP21, CCAR2, FOXF1, MYC, ZMYND15, CHAF1B, TCEANC2, PAGR1, ZDHHC11B, CNOT4, NUP133, TRAPPC12, DMAC1, BCL11A, FNDC1, CIROZ, ZFPM1, PKDCC, MAP3K6, MIDN, TTLL9, KLHL1, COPS2, PHACTR3, MAP1A, SYNE2, TOMM40, GTF3A, FAM90A23, FOXK2, NCOA1, MAP3K10, RAPGEF3, SETD2, DRC11L, PLEKHG3, SEC14L1, DGKK, CSPG5, PNKD, NKX6-1, MDC1, CCDC86, ARID4B, ZNF395, MYO9B, DGKZ, OXER1, INCENP, CHIT1, PITPNM1, MLLT6, ZNF335, B4GALNT4, SOX30, PKD1, ZCWPW1, TIMCC, GATA1, TCF7L1, KANK4, ATG9B, SYT7, RGL3, KIAA1671, ASPH, SZT2, CENPF, UBQLN4, GLB1L3, ZNF512B, IL17RA, POLM, TMEM62, ERP44, RPS6KA4, FBXL19, RABEPK, PCDH19, ANTXR1, ZZEF1, CBY3, IER5L, ACR, PPP1R37, SLX4, UBN2, YJU2, TENT4A, TMEM176B, HTR6, IRF5, CLMN, DUSP7, ICA1, SHKBP1, NAV3, GIGYF1, SF1, PTPRZ1, MAGEE1, NLK, TP53BP1, DAXX, C6orf132, PPP2R5D, FAM90A8, SMIM29, CITED1, RP1L1, ADAMTS14, PRRG2, TPRN, ZNF526, WNK4, BEND3, TUBGCP6, BCL9, PHIP, NUTM2A, CACNA1H, SLAIN1, EDEM1, USP26, DOCK6, F13B, MAVS, FAM13B, HTT, KIF21A, TRPC1, IL37, MUC7, PCDH18, ANKRD34A, UBL7, FOXN1, THPO, WDR26, EEFSEC, WNK3, UTF1, SPEM1, PPP1R18, ATXN2, RSPH4A, PHF21B, P2RY8, NKX1-1, LINS1, HTRA2, CALCOCO1, DLX6, MUC13, PCED1B, GGN, EIF4G1, PCNT, C1orf53, VWA5B2, MYPOP, EP300, HCN4, AGAP1, SH2B1, SPATA31A7, CD19, KCNE4, STXBP5L, TBC1D4, CSMD3, AKAP6, CCDC102A, DAB2IP, KANSL3, DEPDC5, ZNF583, CCDC24, MKRN1, TRAPPC8, ZEB1, MORC2, ZNF589, PWWP2A, CD6, SYNRG, SIPA1, MED22, PLEKHD1, TTLL3, MED14, TLE3, MSTO1, SLIT3, ZSWIM4, ZBTB48, SOX3, SCLY, TAB3, EGLN2, ESPNL, CENPV, ECM1, TNS1, FCRL3, MAP3K7CL, BANK1, MCF2, RIMBP3B, SLC12A5, BTNL3, PHOX2A, PHOSPHO1, CABP1, LHX8, RTL8C, KIFBP, PRR12, LARGE1, PPP1R3D, DHCR7, SLC5A6, PLEKHA4, RBMX2, ARID3A, PCSK6, ARAP3, LGALS3BP, ARHGEF40, WIPF3, SCMH1, MUC21, PPP2R3A, LTBP4, SMTNL1, CUBN, RIMBP3C, RHOBTB2, THAP4, PXK, SPATA31A6, P3H3, TMC2, SPECC1L, FPGT-TNNI3K, ITCH, EXOC3L1, KCTD7, SLC2A4RG, NDC80, TOM1, GJA3, PDE4DIP, TOP2A, LTBR, ISL2, TRAK1, ZNF48, TRNP1, PRKCSH, SRCAP, BCL6, FAM90A22, ABCD4, ZFHX4, CELF4, BIRC6, DCLK2, MAIP1, RIMS1, SPHKAP, GBF1, SPINDOC, MYO16, NPIPB6, SPATA7, SHANK1, AJUBA, ANTXRL, SCNN1D, NBEAL2, CA12, MLIP, AMPH, TTN, RUSF1, REST, C19orf38, SYNE1, DRD4, ARHGAP30, HAPLN3, BICD2, BLNK, STAMBPL1, MAP3K11, FAM229A, NIPAL4, NTSR1, TMEM131, ATP13A2, FHIP1B, TET3, ASCL4, FOXE1, IL17C, METTL24, FAM227B, AHCTF1, SMAD3, IGFBP1, EIF3G, EPB41L1, ALS2, RCOR3, ZNF704, PPRC1, U2SURP, MRPS18B, CTTNBP2NL, SCYL1, FAM90A14, PCYT1A, STON1, KIAA2013, HDX, ZC3H18, ZNF831, ACTBL2, TRIOBP, KANK2, PRPH, L3MBTL1, ZIC5, FSAF1, PTCH2, USP31, CSHL1, RRBP1, EZHIP, MAPKBP1, ZSCAN4, DUSP11, IQCE, HEY1, FBXL17, ADGRG4, SHTN1, SCRT1, PTPN12, FLII, DNAAF3, RASIP1, ADAMTS12, E2F1, VPS37D, FAM151A, BRSK1, DRC8, GLI2, RWDD2B, RGL2, REC8, ZNF629, PRMT3, ZP1, PAXBP1, ZC3H3, TRIM28, PAN3, CEACAM1, FGF22, NHLRC2, NSMF, LPIN3, VIRMA, TMEM245, SETD1A, PARP6, KBTBD11, MGMT, MESP1, ZDHHC14, INO80D, ATP1A1, KCNH3, PCDH8, MBOAT7, ARHGEF11, PALLD, UBE4B, PLEKHA5, BCL9L, CAD, TSPOAP1, MGA, ABCC4, RNPS1, CELSR1, ADGRG1, MTSS2, SF3B4, DLGAP3, TMED3, NFATC1, VIPR2, EGR2, UNK, ARHGEF4, WASF2, PCDHA13, SH3KBP1, NCOR2, RIMBP3, TACC2, PRDM14, HSD17B12, ARPC4-TTLL3, GAS2, SPATA31A1, MED13L, SOX6, C17orf100, RNF157, LACRT, BBS5, CARD19, ZDHHC5, REM2, UBXN2B, SPHK2, CARMIL1, MEI1, PNPLA1, GPR62, SHC4, NTRK1, NPDC1, VGLL2, DOT1L, KDM6B, CACNA1B, FAM86B1, PRSS41, SPIB, RSBN1L, DOCK7, EHHADH, HNRNPLL, ARFGEF3, YLPM1, MFRP, METTL17, PITPNM2, GNAI2, PPP2R5B, PLEKHG2, KCNH2, FRMD5, FOLR2, FERD3L, YIF1B, CEP164, C1RL, TMEM52, SIX3, HOXB3, GPATCH3, RUNX2, PARP8, SLC13A1, COG2, RPL10, ANKRD33B, MAST2, SPATA31C1, CHRNA2, POU4F2, GPX4, AVPR2, PIM2, BCL2L11, ZC3H4, FBXO15, EPHB3, FIBCD1, GGA3, ZNF438, SYBU, TUT1, SHISA6, ZBTB32, FDPS, FGF11, ING1, ATOH8, AFF2, ARHGAP39, CTTNBP2, RCSD1, KIAA1217, SNCAIP, HILPDA, PLXNB1, VWCE, SNX14, FOXO3, BIRC7, GRM1, OR7C1, SEMA6D, TLE4, EIF4G3, LRCH4, MBD6, AMMECR1, FOXA2, DENND2A, TAF3, PROB1, MBD3, COP1, GPHN, RNPC3, YY1AP1, COL27A1, WIPF1, LILRB5, ADGRF1, TEAD2, MNT, ADGRF3, MTIF2, AEBP1, NUAK1, ZBTB39, NYAP2, PROSER1, C11orf87, ADGRV1, EN1, FAM53C, SRRM1, MCOLN1, PRTG, POLE4, TNFRSF10C, ARHGEF17, DENND4B, ZNF687, VSIR, FCRLA, SSX2IP, USP35, ELMO1, NKX1-2, SIX2, TCF7, GLCCI1, EPN1, NKX2-5, BORA, TTC7B, GRAMD1B, TRIM24, UNCX, MCM4, KIAA1755, CCSER1, MAJIN, LURAP1L, ZMYM4, SOCS3, PGGHG, DOK2, SYT5, LAMB1, CUL9, GSG1, RPRD2, DGKE, NPIPB8, ZNF362, TLE6, PLEKHN1, ATXN7L2, SNPH, TAF6, ASAP1, GRM5, NAE1, DUS3L, BEGAIN, ATG4D, AKIRIN2, C10orf71, RPRD1A, SETX, CDC42BPA, SIGLEC12, TMEM132E, NAGPA, GYS1, MYO15A, AKIRIN1, DOCK1, PSMB9, SLC34A1, VSTM2B, MPRIP, RING1, CUEDC1, TGFBR3L, MUC3A, POLD3, PML, FBXL6, EPPK1, FOXL1, GAB4, ARHGAP44, DLL3, MYCBP2, STAC2, PCDH10, ARHGEF5, CDC27, TMEM200C, HIF3A, NEUROG3, MAP4K4, PABIR1, SMG1, SMARCA1, C19orf47, ADRB1, C2orf81, FAM149B1, TMEM278, GAK, INO80, EML3, PPP1R14D, CCSER2, PELP1, PRR19, LRBA, SKIDA1, ASAH2, BCL6B, PABPN1L, COL4A3, ASH1L, FAM90A9, DDX59, IRS2, TNS2, NCAPG, SPATA31D1, NKAPL, PKN3, NUTM2D, HEXD, RASGEF1C, ZFHX3, XIRP1, BARD1, ZXDC, DNAH8, RIN1, PIP5K1B, PFAS, IRAK1, SUMO1, DCAF15, ADAMTS4, RIPOR1, DOP1B, TIMELESS, CENPA, SLCO4A1, GPR153, NCOA7, ZFTA, FAM110A, BAHCC1, ITPRID2, MUC16, SHANK3, CRACDL, SNAP91, CHD9, ZNF385A, UBAP2L, GP1BA, DNAJC6, EPOR, ARL13B, ERFE, DPH1, SCAF1, UBAP1L, UNC13B, E2F8, FCHSD1, ALPK3, JMY, KMT2A, MUC20, DCX, SLC49A3, GRID2, MOSPD3, NEUROD1, ELL, RASA4, GABBR2, HSPG2, POLD1, ZNF521, ADAMTS19, LAMP1, MTCL1, ARAP1, MUC2, SERPING1, MAP7D1, SRRM2, NR4A2, TXN2, SLC16A11, TGFB1I1, BLTP1, NINJ1, GPX3, PRKD2, MRPS31, PLA2G3, HACD1, PARP1, NACA, DENND1A, MAP3K1, ITGB2, PRKX, ZNF653, BRF1, NPAP1, MAP3K5, PHC1, VILL, RANBP3, GLIS2, RREB1, ABO, RNF113B, PTPN5, SPATA31G1, SYTL2, CREBZF, CCDC88C, SP4, GABRQ, RBM15B, IRF7, PRRC2A, GRID2IP, TP63, VBP1, RIT2, CTDSPL2, FAM90A7, ZNF771, SATB2, TMEM200B, CASTOR1, C4orf46, ZNF503, TMPRSS9, RFLNA, DUSP8, TANC2, QRICH2, TRERF1, LSP1, MUC6, THAP8, RAPH1, LTBP2, EGR4, SOX5, ENAH, FNBP4, PKD2, SEBOX, RPGRIP1L, ADGRB2, DISP2, YEATS2, SMARCA4, PHACTR2, CUX2, TAF4, NOTCH2, SMTNL2, PRR14, KRABD3, ZBTB4, NYAP1, NOXRED1, LOXHD1, SOX4, BATF, EYS, USP19, FAM228B, WDR33, PPP1R3F, SLC4A3, SNED1, BICRA, TOPORS, SYMPK, C2CD4B, TBC1D22A, ADRA1B, TRIM33, ASTN2, FRG1, PIK3R2, PCSK4, GARIN3, RSPH6A, LRRN4, CHRNA10, DPEP3, SACS, POU2F1, CPQ, POLR2F, TNIK, PPP4R3A, PPFIA3, FOXD2, WDR55, SPNS1, EMILIN1, SH3RF1, NHS, RARB, MMRN2, ARHGAP20, SCAF11, MTF1, VAX2, SORBS2, FCRL6, IRAG1, CHD3, KMT2B, CELF5, ZBTB22, CNTRL, DCAF13, CCDC187, TAMM41, ANKIB1, MXRA5, CDCA4, PSRC1, IRX2, GPATCH2L, ZFP36, ACVR2A, MYL10, RNF10, BABAM1, SFMBT2, HOXB4, NFATC2IP, MAST4, SALL3, SWSAP1, RITA1, ACP4, NHSL3, SRSF7, SLC27A3, XDH, RTTN, AGBL5, TBX6, HS3ST3B1, MICALL1, FAM110D, RARG, FYB1, FPR2, SERTAD4, BSN, SYDE1, FAM135A, ATXN7, HCN2, RER1, SLC7A6, ACRBP, IGSF9, TUB, FGD6, PKN2, MTRF1L, TSPAN10, TNKS, C2CD4D, PRKCG, LYSMD2, MUC17, WHR1, PCDH17, FASTKD1, NUMB, CAV1, IQSEC3, SOX8, HOXC4, BACH2, PSD4, LSM12, XPO1, MAST3, MUC3B, SH3RF3, FMN1, LOXL3, SYN1, MBD5, ZBED6, ZFHX2, SOX18, FAM90A10, CDC42BPG, FBXO42, PRDM1, PGS1, COQ5, KIF26A, MAFB, HGSNAT, CNOT12, CEP126, SH3TC1, PDLIM2, ETV1, CNKSR1, PRR32, MUC12, MAPK8IP3, SCML4, SETD1B, FMNL1, PCGF2, EPM2A, ANKHD1, RNF214, STARD8, POLR2A, ELK4, CASKIN1, STK11IP, ZNF358, USP1, SLFN5, HECTD4, VPS13D, AHDC1, BCAN, WWC3, ZFP36L1, CABLES1, MAP3K21, STK36, C10orf90, LMNTD2, CYBA, ARHGEF28, RLIM, SLC24A4, TTBK2, CENPN, CHAMP1, KIR2DL5A, CROCC2, HOMEZ
